Paper: PMC13564184
Source: Rummagene, which extracts columns of genes from supplementary tables. Genes are given as human symbols even where the study used another organism, and not in the table's order.

Column: ADVS-9999-e77726-s001.docx-3-ref_gene; ADVS-13-e77726-s001.docx-3-ref_gene
Genes (41): SLC24A3, PLA2G4E, RNF43, PCDH11X, DVL2, RPTOR, PFKL, CCDC88C, ELP3, IL16, LYAR, TNIP2, CSTF1, DSCAM, FSTL4, PTPRN, JPH2, PRDM11, MTHFS, KAZN, OXCT1, LCT, WDR1, MYO1D, ATRN, PCDH11Y, DNM3, OR2B2, NOVA2, DYRK1A, ASIC2, TP53, SPATA6L, SLC6A12, PPP1R7, NCOA2, MITF, BIN1, SCLT1, CTPS1, ATL1

Column: ADVS-9999-e77726-s001.docx-5-KIR_genes; ADVS-13-e77726-s001.docx-5-KIR_genes
Genes (12): KIR2DS2, KIR3DS1, KIR3DL1, KIR2DL4, KIR3DL2, KIR2DL1, KIR2DS3, KIR2DS1, KIR2DS5, KIR3DL3, KIR2DL3, KIR2DL2

Column: ADVS-9999-e77726-s002.csv--ligand; ADVS-13-e77726-s002.csv--ligand
Genes (36): CLEC2B, COL4A1, CCL3, THBS1, COL6A1, PECAM1, PPIA, FN1, CXCL12, SPP1, COL4A2, ESAM, CCL3L1, COL1A1, CXCL2, COL6A2, CCL2, SELL, LAMC1, PTN, THBS2, CXCL3, LAMA4, CD69, MIF, APP, COL1A2, MDK, NAMPT, CXCL8, COL6A3, CDH5, THY1, CD99, GJA1, CCL18

Column: ADVS-9999-e77726-s002.csv--receptor; ADVS-13-e77726-s002.csv--receptor
Genes (17): CD44, CXCR4, CD47, CDH5, CCR1, CD74, SDC2, GJA1, ACKR1, CD99, PECAM1, CD34, BSG, KLRB1, NUCLEOLIN, ESAM, ADGRE5

Column: ADVS-9999-e77726-s002.csv--pathway_name; ADVS-13-e77726-s002.csv--pathway_name
Genes (13): NAMPT, CRYGC, ESAM, APP, FN1, THBS1, CDH5, CD99, PTN, SPP1, MIF, SELL, PECAM1

Column: ADVS-9999-e77726-s003.csv--ligand; ADVS-13-e77726-s003.csv--ligand
Genes (205): JAM3, HLA-DPB1, PROS1, BMP7, HLA-DMA, SELPLG, MPZL1, HLA-F, LAMB1, CADM1, HBEGF, CLDN11, SPP1, CTSG, CSF1, GJC1, PDGFD, F11R, IBSP, COL6A3, FLRT2, CCL3L1, CDH5, EFNB1, AREG, COL1A1, GRN, COL6A1, SEMA6B, HLA-DRA, BDNF, TNFSF12, BMP5, IL10, DMP1, SEMA3C, PDGFB, VEGFC, PVR, CORT, FGF7, ANGPTL4, TNFSF11, OSM, TGM2, GDF15, ANGPT1, TENM4, PLAU, HLA-DQA1, IGFBP3, LAMC1, PTN, NEGR1, LAMA5, BMP4, C3, JAG2, HLA-A, PCDHGA10, EFNA3, SIGLEC1, GZMA, TNXB, LAMA1, TNC, VSIR, PDGFC, CDH2, NECTIN3, BMP8B, GJA1, SEMA7A, CD69, COL3A1, ENTPD1, COL4A1, CD55, HLA-DQB1, IL1A, APP, FASLG, NCAM1, TNFSF10, WNT10B, LRFN4, SEMA4D, ESAM, HLA-DRB5, DLL1, LAIR1, TNFSF13B, ICAM1, PECAM1, PGF, IL6, CLEC2B, ANGPTL2, KITLG, CLEC2D, GDF11, SEMA3F, EFNA5, EFNB2, FGF10, TNF, SDC1, CHAD, LIF, LAMB2, NECTIN2, HLA-DMB, CDH15, CCL3, THBS4, TGFB1, THBS3, JAG1, IL1B, PTPRC, BAG6, APLN, SEMA3B, LAMB3, CD6, THBS1, TENM3, DSC2, MIF, HLA-DOB, COL4A2, ANGPT2, EREG, ANXA1, HLA-C, LCK, CXCL12, VEGFB, DLL4, WNT5A, FN1, CX3CL1, COL9A2, POSTN, HLA-B, IL16, PPIA, HLA-DRB1, APOE, MDK, PDGFA, ADM, CSPG4, COL6A2, LGALS9, BMP2, HLA-DQA2, LAMA2, SEMA4A, ANGPTL1, SEMA5A, VEGFA, IL34, SEMA6D, SEMA4C, WNT5B, FGF1, HGF, HLA-E, HLA-DPA1, KLK4, FCER2, NAMPT, CD46, IGF1, LPAR3, CCL5, TGFB3, GAS6, CD96, COL1A2, COMP, EFNA1, PTPRM, NRXN2, SDC2, AGRN, LAMA4, NRXN1, HSPG2, SLIT2, VWF, PSAP, THY1, ICAM2, SEMA6A, LPAR1, JAM2, TNFSF14, SELL, THBS2, EFNA4, MMP2, COL4A4, CD99

Column: ADVS-9999-e77726-s003.csv--receptor; ADVS-13-e77726-s003.csv--receptor
Genes (159): PLXNA3, PLXND1, TIGIT, PLAUR, NOTCH2, CSF1R, SELL, LILRB3, JAM2, FPR3, MCAM, TEK, PTPRS, IGSF11, MERTK, CD36, NOTCH3, TNFRSF14, PECAM1, TNFRSF11A, FLT1, CD74, FLRT2, KLRC1, CD22, TLR4, F11R, SPN, TYRO3, DAG1, TNFRSF1A, EPHA2, BSG, VCAM1, NCAM1, PCDHGA10, PODXL, ESAM, FPR1, SDC1, TNFRSF13C, CCR1, TMEM219, KIT, ITGAL, TNFRSF1B, CD8B, CLSTN1, FZD1, CLDN11, CD4, ROBO1, TNFRSF12A, NCR3, CD99L2, LRP1, FZD4, C3AR1, MET, ERBB4, F2R, PILRA, ROBO2, FLT4, MPZL1, CADM1, FZD7, FGFR3, TNFRSF21, KDR, EGFR, NOTCH1, JAG1, PLXNA1, PILRB, FAS, PTPRZ1, CD44, ADGRE2, NUCLEOLIN, CD38, APLNR, TMIGD3, IGF1R, CD8A, PVR, CDH15, ADGRG1, SORL1, FZD6, SDC4, F2RL3, SORT1, PTPRF, TGFBR2, CD47, FZD5, ADGRA2, GJA1, EPHA4, PLXNB2, CD72, PTPRM, LILRB4, PDGFRA, FZD3, SDC2, ALCAM, NTRK2, ADGRE5, EPHB2, TNFRSF10B, NECTIN2, P4HB, GJC1, NECTIN1, NLGN2, FGFR1, KLRB1, NOTCH4, CDH2, LILRB1, CDH5, ADGRL2, PTPRD, CLSTN3, EPHB4, CX3CR1, CALCRL, SDC3, EPHB3, SV2A, PLXNC1, MRC1, AXL, PLXNB1, NEGR1, CDH11, LTBR, JAM3, TNFRSF10A, FZD8, SSTR2, EPHB1, ACKR3, UNC5B, PLXNA2, PARD3, KLRC2, TNFRSF11B, CXCR4, PDGFRB, GPR37, CD99, PTPRC, NECTIN3, CD34, HAVCR2, DSG2

Column: ADVS-9999-e77726-s003.csv--pathway_name; ADVS-13-e77726-s003.csv--pathway_name
Genes (62): APP, TNFSF11, PTPRC, CTSG, CSPG4, SELL, HGF, CHAD, NCAM1, TNF, SEMA3F, PTN, PVR, PTPRM, NAMPT, IL6, TNFSF12, FN1, F11R, IBSP, EGF, PSAP, PROS1, TNFSF13B, KIT, CRYGC, PECAM1, LCK, AGRN, FASLG, VSIR, THBS1, OSM, MIF, IL1A, CD46, CHDH, CD96, MPZ, VEGFA, SEMA3B, GRN, DMP1, SPP1, CALCR, FCER2, PLAU, SELPLG, IL10, TNFSF14, THY1, CDH5, CD99, LAIR1, ENTPD1, VWF, LIFR, ESAM, IGF1, TNFSF10, IL16, CD6
